Gene lists read by software from the paper's tables and supplementary files (Rummagene). Names were converted to human gene symbols, whatever the organism studied; row order is not kept.

Genes (6): GAPDH, LOX, LOXL1, LOXL2, LOXL3, LOXL4
Column: DataSheet1.XLSX-Table_S4-Table_S4_Primer_sequences_used_in_our_present_study
Caption: Click here for additional data file

Paper: PMC9490755
